Paper: PMC8413298
Gene lists read by software from the paper's tables and supplementary files (Rummagene). Names were converted to human gene symbols, whatever the organism studied; row order is not kept.

Column: 41467_2021_25467_MOESM10_ESM.xlsx-Human_BC_and_Pan-Cancer_genes-99_Human_BC_Genes
Caption: the mouse mammary gland. Interestingly, not many genes were shared across datasets (Supplementary Data **7**)  Supplementary Data 7
Genes (89): AKT2, AKT1, PREX2, PIK3CA, CIC, APC, MED23, TP53, NF2, GNAS, FOXA1, NRAS, ASXL1, CDKN2B, NF1, MLH1, FBXW7, TBX3, SPEN, ARID1B, BRAF, CDK6, RHOA, ERCC4, CBFB, CTCF, BCOR, MDM2, STAG2, ECT2L, MAP2K4, USP9X, CNOT3, CCND3, KRAS, AFDN, HRAS, PDGFRA, CDKN1B, RUNX1, ESR1, CBLB, NOTCH2, FGFR1, FOXP1, ATM, AXIN1, FGFR2, NOTCH1, PALB2, SMARCA4, MSH2, ERBB3, ARID1A, PRDM1, STK11, PTEN, ATRX, BUB1B, NCOR1, CUX1, CASP8, ERBB2, CDKN2A, CCNE1, SMAD4, PIK3R1, DNMT3A, CDH1, IGF1R, BRCA1, CREBBP, SF3B1, SETD2, CCND1, RB1, MEN1, ATR, KMT2C, TET2, EGFR, XBP1, MYC, PMS2, BRCA2, PHF6, MAP3K1, GATA3, KMT2B

Column: 41467_2021_25467_MOESM10_ESM.xlsx-Human_BC_and_Pan-Cancer_genes-299_Human_Cancer_Genes
Caption: the mouse mammary gland. Interestingly, not many genes were shared across datasets (Supplementary Data **7**)  Supplementary Data 7
Genes (298): SPOP, CDK4, ARHGAP35, RXRA, CDK12, TMSB4X, RHEB, POLRMT, GABRA6, ALB, GNAS, PTCH1, EPHA3, PPP6C, APOB, CDKN2A, SMAD2, NIPBL, ASXL1, NPM1, ZFP36L1, BCOR, ARID5B, ZFHX3, KMT2A, BRAF, HGF, NUP133, MAX, SMARCA1, NF1, KANSL1, ZNF750, RRAS2, CHD4, MYCN, TAF1, PIK3CA, ATM, CREBBP, MGMT, CIC, RAD21, RB1, NFE2L2, PTPN11, HLA-B, BRCA1, DICER1, POLQ, ZBTB7B, CUL1, XPO1, H3-3A, KIT, MYD88, MAP3K4, NSD2, BRD7, CACNA1A, UNCX, SOX17, APC, PIK3CG, GNA13, EEF1A1, IL7R, KMT2D, SCAF4, ZC3H12A, IDH1, KRT222, RIT1, TET2, TSC1, CTNNB1, PMS1, COL5A1, CDKN2C, RBM10, CD70, DACH1, PIK3CB, CNOT9, SMC3, CHD3, MEN1, MGA, TBX3, RNF111, TNFAIP3, HLA-A, CHEK2, B2M, PTPDC1, MAP3K1, PBRM1, PSIP1, PHF6, JAK2, CDKN1B, CUL3, PRKAR1A, VHL, RPL22, SIN3A, KMT2C, DIAPH2, CTCF, STAG2, FOXQ1, IL6ST, H3-5, PDGFRA, BCL2, SRSF2, ERBB4, KEAP1, DHX9, TP53, MTOR, PLXNB2, SPTAN1, PGR, ARAF, RHOA, MAPK1, NSD1, RAF1, PIK3R2, PLCG1, NF2, IRF6, ACVR2A, PIM1, CASP8, PTPRD, LATS2, RPL5, FOXA2, EZH2, ZMYM3, GTF2I, ARID2, MET, TRAF3, ELF3, AKT1, EP300, CBFB, MSH2, MSH6, RAC1, LATS1, PDS5B, DDX3X, JAK1, ABL1, CDKN1A, CDH1, PPP2R1A, SF3B1, ATRX, ELOC, RET, MLH1, LEMD2, USP9X, TCF12, PLCB4, FGFR3, EGFR, GNAQ, CD79B, ACVR1, IRF2, SF1, PMS2, STK11, PCBP1, PTEN, AJUBA, TCF7L2, TSC2, ZCCHC12, RFC1, KLF5, TXNIP, ZMYM2, RNF43, TLR4, TGIF1, GRIN2D, NOTCH2, SMARCA4, MSH3, RPS6KA3, RARA, CSDE1, PIK3R1, GATA3, KDM6A, ATXN3, WT1, MAP2K1, NRAS, EPHA2, CHD8, GNA11, PTPRC, MACF1, AXIN1, GPS2, MYH9, KRAS, ERCC2, SOX9, CARD11, SOS1, H1-4, BAP1, IDH2, KDM5C, CEBPA, JAK3, FLT3, FUBP1, PTMA, ERBB3, PAX5, RASA1, RHOB, KMT2B, RUNX1, HUWE1, FBXW7, H1-2, NCOR1, CNBD1, ZNF133, CREB3L3, INPPL1, EIF1AX, THRAP3, MYC, KEL, EEF2, NUP93, NOTCH1, LZTR1, ZBTB20, AXIN2, AMER1, BTG2, ATR, SPTA1, DAZAP1, TBL1XR1, DMD, U2AF1, ERBB2, POLE, BRCA2, SMC1A, KIF1A, SMAD4, TGFBR2, SETD2, MUC6, MAP2K4, MED12, DNMT3A, CYLD, FAT1, TENT5D, HRAS, AR, BCL2L11, PPM1D, ALK, ACVR1B, ARID1A, EPAS1, CTNND1, CYSLTR2, ATF7IP, FOXA1, CCND1, ZFP36L2, FGFR1, FLNA, SETBP1, FGFR2, MECOM, SMARCB1, ESR1, ASXL2, EGR3

Column: 41467_2021_25467_MOESM9_ESM.xlsx-Our_MMTV_Sleeping_Beauty_gCIS-hs_Official_Symbol
Caption: from Pik3caH1047R-SB mammary tumors41. Specifically, we tested for reduced or enhanced expression of all **6**  Supplementary Data 6
Genes (1015): WNT1, GCC1, PARP12, PSD3, PAXBP1, CUL1, CSGALNACT2, KANSL1, BRD4, CEP97, STARD4, TMEM240, SCARB2, COMMD8, NUDCD1, MTRFR, MYNN, RPL7, XPO6, CNIH4, LUC7L3, RBM33, XPO1, NUP62, MTIF2, KLHDC10, BMP2K, NRIP1, KDR, CIAO1, RDH10, KIAA0232, AKIRIN2, CENPC, RBM47, RBM4, PPM1F, FGF8, TYW5, LRP1B, WAC, GGPS1, FNBP1L, CDK13, WBP4, FBXO11, EED, CAPZA2, RAB2A, KPNA6, VGLL4, UBA2, CEP83, ZBED3, COPS3, NUFIP1, E2F3, SLC4A2, SUV39H1, NAP1L4, CHD6, PKD2L2, RBM26, SERP2, RAB5B, VPS26A, SARNP, AS3MT, PRG4, CRISPLD2, DNAH10, RBFOX2, TES, MFSD1, JMY, EPC1, LAGE3, COQ8B, TCF20, DGCR8, LIPA, CCT7, EFNB2, SHPRH, SEMA4D, SYNM, GATAD2B, SEPTIN9, BNC1, SKIDA1, MAPRE2, BPTF, CD177, RNF138, NLRC3, CNGA4, NRM, FNIP1, AARSD1, CYB5B, ATG3, KAT6A, FAU, FBXL5, GTF3C3, ATP6V1B2, IQGAP2, APBA3, ACVR2A, ASF1A, RPL32, ERN1, MFN2, CTDP1, JMJD1C, UBE2E3, CPEB2, PSMD14, PPP3CA, RASSF4, FGF3, CEP68, KTN1, YWHAE, MTHFD2L, CCN4, ENOPH1, RRP7A, USO1, SP3, FAM50B, GNAT2, NDUFA12, FGFR1OP2, WBP1L, PTPN12, LIG4, TLK2, SNX3, TP53BP2, RB1CC1, CHKA, CNTD1, MAEA, CARD11, CLK4, SLC35A5, PPP2CA, LAX1, SEPTIN2, RSBN1L, GNAQ, CORO7, EPC2, TMBIM6, GART, ARL15, NOP53, PTGES3L, SLAIN2, SFR1, CAPN7, INSYN2A, MOB4, RSPO1, TTC7A, NFYC, AGPS, HNRNPR, EP300, PCYOX1, UBE2D2, TLL1, AZIN1, CSNK1E, SP1, HMOX2, SND1, CSAD, GNA13, CNNM2, AP3B1, BAZ2A, ERC1, NDEL1, TGFBR1, UXT, SAFB2, CYP20A1, MIB1, FOXF2, CPLANE1, HACE1, RNF19A, NUDT3, BTBD1, CCNI, ACOX1, BSPH1, ZNF644, TUSC3, KDM5C, RUNDC1, MED26, H2BC3, GAS2L1, PPP6R3, RNF145, PPP2R2A, SRP19, UBQLN1, SLMAP, PHF21A, KMT2E, DRC4, ATF5, CREB3L3, STIM1, PPCS, ENY2, FBXO4, FRYL, SLC15A4, POGLUT2, ZFR, KHSRP, KLF7, ARF1, RREB1, MAP4K3, OR52N4, HDAC4, NUDT21, SRPK1, GAB1, DCLRE1A, TNRC6B, MED13, SEC14L1, FNBP4, SGCZ, NIPBL, HADHB, ELOC, GXYLT1, MEAF6, FAM168A, NADK, CCS, BRD1, R3HCC1L, FOXO1, BFAR, SLC23A1, SLC41A1, UBE2E1, KPNA1, RHOF, SHLD2, RANBP9, TWIST2, STAT6, AAK1, MARCHF7, TCERG1, CLASP1, IGFBP4, TRIP12, RAI14, LARP1, UBE3C, ZNF516, VCF1, SHQ1, FKBP1A, NCK2, POFUT4, TRIM26, CIAPIN1, LSM14A, ELL2, PPP6C, SELENOT, DCP2, SRRM2, LDB3, ZNF616, ATP5F1B, RAI1, TSPOAP1, STYX, PSMD11, BRD10, SCAF4, TCTN2, MAPK8, SDHAF2, SOCS5, CAPRIN1, AKR1E2, TMEM80, POU3F4, FOXP1, VPS13A, TM9SF3, BACH2, TBC1D10A, FAM53A, NSF, AHDC1, DEAF1, FAM120A, ANGPTL4, TRIM24, ARF3, RBM4B, CNTNAP2, CDK5RAP1, ZMIZ1, KDM7A, ESPNL, UBAP2L, NPEPPS, AMPD2, NSD2, NGFR, PDCD6, SEC31A, CDK17, HCK, TBC1D22B, MAGEB1, CCNT2, ATP9B, FSCN3, EXT1, KCNJ8, COQ3, ANKS1A, MAP4K4, INTS13, DYRK1A, MACROD2, ZMYM2, MAPK14, ROCK1, HERC2, ASB3, OGA, MESD, PAFAH1B1, EIF2S2, UBR5, CPEB4, NIPAL2, PDCD11, KCNK5, ZNF622, DNAJB6, PAN3, TMOD4, FLT3, CDK16, PPARA, CCIN, NRF1, CAB39L, TMEM67, DUSP29, TMEM97, CAMK1, SPAG9, DDIT3, CDC40, SFXN1, MED28, FIP1L1, DEFB125, XPO7, CBFB, DNMBP, PTGFRN, N4BP2, VPS4B, FASTKD5, WNK4, DIS3, UBE2E2, NF1, CATSPER4, BAZ2B, MICAL1, RAP1A, GDI2, MDP1, ACTRT3, PLXNA1, CSNK1A1, GRB2, KRAS, ZFX, ERAS, GALNT1, SPNS2, H2AZ2, RBPMS, UBE2F, UPF1, PXN, TASOR2, ZNF382, FBXW7, LPP, TCAF1, BIVM, LNPEP, FOXN2, PTEN, SRGAP2, NCOR1, HPSE, PGCKA1, TMEM204, ADD2, GCC2, RYBP, RBM27, AMBRA1, SETDB1, SAMD4B, FAT1, CPPED1, KCTD18, AGBL4, PAK2, PHRF1, ADRA2A, ADSL, RUMY1, TRPS1, COP1, TMEM165, SCMH1, FHIT, FBP2, STK24, BCL11A, ZNRF2, ZNF608, ELF1, SMAD4, NAP1L1, GBF1, CNOT1, ATP6V1H, PUM1, ATP2B1, MMUT, EHMT1, SCAF11, ABCC2, MTMR3, ARL8B, AMER1, NCMAP, B4GALT1, MTERF3, EIF4ENIF1, FAF1, TMEM170B, SNX30, ETV6, STARD5, TGFB2, EZH2, RHEB, SMAD7, IL4I1, PSMA5, GPT2, MBNL2, TNRC6A, TMEM17, SF3A3, UQCC1, VPS35L, SCAF8, MAP3K1, EQTN, FAM133B, VAPB, IL6ST, AURKAIP1, CSNK2A1, RELCH, GOLPH3, SMAD2, NFAT5, C7orf25, MCM4, UBE2C, H4C9, NUCB2, IGLON5, AXIN1, PIGY, CYLD, CCDC186, ACAA2, TUBA8, TBC1D15, NDUFS2, TM9SF2, OR52J3, MAP3K2, TAB2, RSL1D1, DEFB115, CUL3, DLG5, WWC2, POMT1, RERE, MCMBP, NAA15, STAT5A, PIK3R1, IRF2, SH3GLB1, ZNF451, FOXK2, SPEN, GSPT1, PCMT1, HIBADH, SPPL3, OTUD4, PPFIBP1, QKI, PARD3, MOB3C, PAIP2, CMIP, KPNA4, FBH1, GSK3B, LONP2, XK, ZNF148, CCDC87, ARID4B, PICALM, ITPKA, CHD1, HLTF, UTRN, MED13L, SAR1A, PPP4R2, NCAPD2, ZNF592, TBC1D30, BNIP3L, SPATA13, TSPAN10, GMPR2, TOMM40, RMND1, YME1L1, SMG7, USP25, TNF, CUEDC1, PCGF3, NEDD8, PCNP, MAPKAPK2, S100A9, CTSF, CCNY, PITPNC1, MAP2K4, LIMS1, ABI1, CXorf38, CEPT1, SUFU, TRIM62, RAPGEFL1, TMEM135, TET2, LRCH3, LRRC56, RNF2, ADAMTS4, ISY1-RAB43, VAMP4, TRIM11, CHMP7, PCDHAC2, SMARCA2, FAM193A, GINM1, IL3, PTPRC, NR3C1, ARHGAP35, FAM229A, SLC6A4, FNDC3B, REPS1, ARK2N, SH3KBP1, CCM2, MMP14, LATS2, PRKAR1A, RLF, CASP8AP2, CD300C, SON, ASH1L, CRTC3, CREBBP, IPO7, FCER1A, GRK5, ADGRG5, MBNL1, AHCYL2, LRIG2, KIF2A, CENPQ, TGFBR3, JUP, MBTD1, SIKE1, NFIB, BRD2, CDC16, SPIN1, PPP1R21, REEP2, CLCNKB, SLC37A1, MET, ERI3, CAPN15, NEDD9, EVA1B, TAOK3, PNPLA6, CPSF6, ITCH, ST3GAL1, ATE1, CTNNA1, STK25, HDHD2, YPEL5, KRT80, NPLOC4, STAT5B, ZEB1, PSMC6, PPIA, ZNF687, ANKRD17, SIRT1, ARHGAP8, RABEP1, FADS3, TANGO6, MKI67, NET1, RAB5IF, SCRN3, MOB3B, PCBP2, HABP4, ANO6, NABP2, GOLIM4, EPB41L5, PARD6B, DCAF6, ATP10A, BRAF, SEC63, NCOA6, SPCS1, VTA1, BMPR1A, F2RL2, PTDSS1, CNMD, ITGA5, PTPRJ, PLPP5, MANSC4, WIPI2, USP9X, NACC2, PTCD3, CAPZB, NAE1, ARFGEF2, PHF2, DMD, MBD2, FBXW4, SPSB1, GSAP, FAM117B, ILRUN, SMAP2, PTPN5, LMAN1, ZNF322, TOPORS, MLLT10, SNX2, PDXDC1, DIMT1, NSD3, MRTFA, SGF29, GPATCH8, PPP2R5A, KCMF1, SUPT16H, SLF2, UBTD1, KDM4C, AFF4, SAMM50, TNPO1, TMEM39A, PACS1, KMT2C, EPRS1, MCTS2, ANKRD11, AKT2, DENND2B, PLN, KAT2A, ANKHD1, ATP7A, ERCC3, LRTM1, BOD1L1, RNF8, IL1RAPL1, ANAPC7, XRN2, RUBCN, C1GALT1, MYH2, VPS54, STX2, SIAH1, RNF216, KPNB1, TRNT1, GTF2F2, NFXL1, OMP, LRCH1, RNF217, SSBP3, TBL2, PIK3C2B, BICRA, POLR3F, CTDSPL2, COL5A1, NREP, ERBIN, ACTR8, FHIP1B, AKAP11, ZNRF3, NUDCD3, HM13, RPP21, OLFML3, CBLB, DNAJC1, FCHSD2, FBRSL1, SLC38A10, SVIL, KIF13B, CHL1, TLR3, SF3A2, SDHA, NOTCH1, UPF3A, WDR45B, TAX1BP1, WRAP53, DTNBP1, ATF7, ITM2B, PPP1R12B, MYH1, DPP9, GRAMD4, MTCL2, ZFAND3, SPINT2, PTBP3, GPR180, CAMKK2, ORC6, PLAG1, KLHL2, CD200, ANKRD13A, CDK19, CTNNA3, RCAN1, JARID2, ZCCHC14, SCLY, MATR3, PDS5B, INPPL1, ZNF292, SRR, CNOT2, DCUN1D1, MGRN1, MRPL32, ZMYND11, MAIP1, KANSL1L, VPS72, SPRED1, ZNRF1, NUP98, RAF1, STING1, ZCCHC7, DSTYK, KIAA0930, C2CD5, BTBD3, ZBTB20, MLLT3, CCDC127, DIP2B, YTHDF2, PLD2, LGI1, FCMR, MAP3K14, MGA, HSPE1, RALY, CHMP6, ANKRD12, KREMEN1, GNAI3, PDE7A, MTFR1, NRAS, SPTBN1, POLR1A, AEBP2, ARHGEF5, EIF3H, GNL3, EXOC4, EVI2B, CPSF7, NDFIP1, APBA1, UVRAG, ZNF638, ERBB2, AFG2A, PRPH, HS2ST1, GLUD1, TNKS, ERBB4, CNST, RTN3, PODXL2, TENT2, RNF43, TBC1D22A, PNISR, ARID2, SMG6, PBX3, PHF20L1, GLB1L, GNG7, PDK2, TCF7L2, UBE2D3, CRISP1, NAA25, LUZP1, ATG4A, APP, MPHOSPH8, HIPK2, EMC2, RNMT, HNRNPM, GMFG, PCGF5, ANKIB1, DENND5A, N4BP1, APC, ARL9, WWC1, FOXK1, CCDC152, RNF185, MAGI2, EPS15L1, MID2, USP26, CTR9, IGF2, PPP6R2, SELENOS, TP53BP1, RAB7A, C21orf140, AGT, SSU72, SMAD5, ZNF341, CTDSP2, POU4F1, TAOK1, HDAC6, RIT1, SLC18A1, MARK2, FBLL1, KRT5, PPARG, PDLIM5, NF2, SEC23B, DNAJA3, GOSR2, GPATCH11, SRP72, ZNF595, C19orf12, WDR37, MAP3K3, XIRP2, G6PC3, NHSL1, USP24, HIPK1, TMEM167A, EML4, RASA1, FRS2, ZC3HC1, CNOT6L, STK4, B3GALNT2, CUX1, ELK3, PRADC1, COQ9, GIGYF2, MITF, RAB1A, AKAP13, CRYBG3, UBE2H, KDM3A, CDC7, HIVEP3, SH2B2, POU2F1, ECPAS, SETD5, KDM1A, FTH1, ZNF407, SRI, CHD2, LATS1, PROKR2, ARID1B, POLDIP2, SMURF2, MACROH2A1, GPR107, MACF1, DFFB, ZNF326, TBCA, KDM6A, SREK1, BICD2, NSD1, LEMD1, MATK, ZAR1

Column: 41467_2021_25467_MOESM9_ESM.xlsx-Possible_alternative_drivers-hs_Official_Symbol
Caption: from Pik3caH1047R-SB mammary tumors41. Specifically, we tested for reduced or enhanced expression of all **6**  Supplementary Data 6
Genes (118): PNISR, CENPQ, SCLY, SH2B2, HIPK1, GNAT2, AARSD1, MYH2, CCDC87, CNTD1, LUZP1, PRADC1, RAB1A, AMPD2, RPL7, GGPS1, MAP3K2, FGF8, POGLUT2, TASOR2, NUDCD1, SLC23A1, MAIP1, TYW5, TMEM240, LEMD1, RBM4, FHIP1B, ERAS, GDI2, ATF5, MMUT, RDH10, SSU72, COQ9, PTCD3, INTS13, ENY2, CPSF7, PDE7A, ELF1, DEAF1, SON, ZAR1, RBM4B, GART, CTDSP2, NSD3, VPS72, CCDC127, NDUFS2, TMEM80, FASTKD5, SRP72, CNGA4, RUMY1, POLR1A, ESPNL, ACTRT3, BAZ2A, PAIP2, MYNN, FGFR1OP2, MTFR1, TSPAN10, NEDD8, IQGAP2, WBP4, ADAMTS4, SDHAF2, JARID2, NIPBL, CIAPIN1, DTNBP1, ATG3, IL4I1, SRR, GMPR2, WNK4, F2RL2, CCS, ERCC3, MTERF3, COQ3, NUP62, FRYL, ARID4B, BIVM, ATP5F1B, NF1, MCTS2, PLPP5, SMG6, SLC35A5, MYH1, UBE2D3, GLUD1, TMOD4, RUNDC1, SHLD2, CEP68, EIF2S2, OGA, OLFML3, SRGAP2, MDP1, CPLANE1, CCT7, KDM1A, PTDSS1, NPLOC4, PTGES3L, ARL9, RALY, CUX1, SDHA, HDAC6, EVI2B

Column: 41467_2021_25467_MOESM9_ESM.xlsx-Other_Mammary_SB_screens-hs_officialSymbol
Caption: from Pik3caH1047R-SB mammary tumors41. Specifically, we tested for reduced or enhanced expression of all **6**  Supplementary Data 6
Genes (300): RPRD2, MAN1A1, CREB1, PRKCE, NCOA3, UBAP2, NOTCH1, PUM1, NF1, CAV1, BCR, PRKN, TANC2, TBC1D22B, MBTPS1, ECPAS, EDIL3, SLC2A9, RUVBL2, GUCY1A2, SPPL3, DLG3, JUP, NPTN, STAT5B, CDK13, ZFR, HDAC4, FMNL2, UTRN, DTNA, BAZ1B, GAB1, UBE2F, MYLK, ZNF445, ARG2, RALGAPA1, AFG2A, THAP1, MAGI2, TGFBR2, TCF12, RNF111, PALS1, SEPTIN7, MAST4, PLEKHH1, AMZ1, PREP, FRMD6, GEN1, TP53BP2, PTPN3, PPP1R12A, RASA1, ANKRD11, PHIP, HECTD4, ARHGAP21, NCAPG2, FAM13C, PSD3, FBXL17, STAU1, NRXN1, DMD, RTL9, TMX1, DDX60, MYH9, RBFOX1, MCTP1, PTPRK, RBM28, SLC12A2, LAMA3, TMEM26, ARID1A, GPHN, GFOD1, TRIM33, RBM47, CUL3, TP53, ARIH1, FRMD4B, SAMTOR, GNAQ, ATP6V1D, CNTNAP2, TCF20, SSBP3, RERE, FBXW4, FHIT, TAOK1, KAT6A, MAGI1, MET, LINGO2, DDX19A, SYNCRIP, ADORA2B, GARRE1, GLI3, TGFBR1, CUL5, ADGRL3, ERBIN, PCBP2, FAF1, GATA3, EP300, MAPRE1, ZAN, BCOR, HSD17B12, ARHGAP35, TSC22D2, THSD4, PIAS1, LRP6, AOPEP, TECPR2, DPY19L1, WNK1, WAC, EP400, FBXO7, KTN1, NAV2, CSMD3, ATF7IP, KIRREL3, WWOX, MAP4K4, ASXL2, YAP1, LIPC, PRKD3, LRP1B, OXSR1, DIP2A, ZMYND11, FOXJ3, RBM14, FARP1, CGGBP1, RAB10, ZYG11B, JMJD1C, TAB3, NFIA, MACROD2, FAM135B, CACNA2D1, MEF2A, PARD3B, RASGRF1, SLU7, RBM6, EHBP1, RUNX1, SDHA, WASF2, ERAS, MYO5B, BBX, RNF7, ARK2N, SND1, NAV3, P2RY2, ACTN1, CPD, PCDH15, APC, HECTD1, AMOTL1, FGFR2, CDK11A, ASH1L, PTEN, MATR3, SFI1, CCSER1, STAG1, RORA, MTPAP, PPP1R12B, RYBP, KANSL1, ROR1, SORBS2, ANKS1B, ZMIZ2, SPRED1, AGBL4, HNRNPD, RBMS3, MYH15, SCAMP2, TRPS1, PEAK1, PPP2R5E, PARD3, FUT8, RTF1, TENM2, NRG3, HNRNPM, NRAS, RALGAPB, ZFX, ANO6, RDX, PROX2, ESF1, SLC12A8, FNDC3B, ARFIP1, DCC, LSM5, ZNF326, NXN, BACH2, PHF21A, AMBRA1, LRIG2, TNRC6B, FRYL, DENND2B, NCOA1, DIS3L2, ARHGAP24, TEAD1, RIPK4, TTC3, MYO6, PDS5A, CSMD1, SMAD3, NIPBL, PKP4, NFIB, GATAD2B, KCNMA1, FBXW7, PIK3R1, YTHDF3, SGCZ, CYLD, IRAK1BP1, NPAS3, UBE2D2, FNDC3A, CLPTM1, MARCHF3, TTC7A, NEDD4, DENND4C, CD44, NFIX, ANKRD28, CBLB, ITCH, ASXL1, FBXO9, LUZP1, CTNNA2, NEDD4L, BAZ2B, FAM193A, CNOT1, AXIN1, OPCML, SETD2, CNTN5, NABP2, TNKS, SUPT3H, FLNB, MGARP, MAU2, SETD5, BMPR1A, GPC5, PPM1B, CTNNA3, CORO2A, DLG2, ANGPT1, SYCP1, SAMD12, YWHAE, MYO5A, ESR1, LPP, FOCAD
